Paper: PMC11629070
Gene lists read by software from the paper's tables and supplementary files (Rummagene). Names were converted to human gene symbols, whatever the organism studied; row order is not kept.

Column: JBG-142-79-s001.xlsx-Table_S2-Unnamed_2
Genes (69): CEP135, RHBDD1, RRAGA, SLC39A8, SLC24A2, SCYGR4, LGI2, SPHKAP, DCAF10, DAW1, ACER2, XPA, DHX15, MFF, COL4A4, ALDH1B1, TMOD1, SRP72, SPMAP2L, TDRD7, TM4SF20, CCDC180, SESN3, MANBA, PAICS, PPARGC1A, SOD3, MTMR2, SH3GL2, IGFBPL1, ITGB5, PI4K2B, CRACD, SCYGR6, SLC19A3, MAML2, FAM76B, AASDH, SNCA, EXOC1L, IRS1, CCSER1, COL4A3, MMRN1, DENND4C, SEPSECS, SLC12A8, SHB, SCYGR5, PPAT, NCBP1, SCYGR8, FOCAD, ADAMTSL1, MLLT3, HAUS6, PLIN2, DMRTA1, HEG1, TSTD2, ENDOD1, UMPS, NFKB1, SAXO1, BANK1, EXOC1, CNTLN, AGFG1, CCDC149

Column: JBG-142-79-s001.xlsx-Table_S2-Unnamed_6
Genes (9): ARL9, SUMO4, REST, HOPX, CCL20, KALRN, SPINK2, MUC13, CEP57

Column: JBG-142-79-s001.xlsx-Table_S3-Unnamed_8
Genes (69): ADAMTSL1, SEPSECS, CRACD, PPARGC1A, SNCA, TMOD1, NCBP1, ACER2, TDRD7, BANK1, ALDH1B1, AGFG1, DCAF10, SCYGR5, IRS1, SH3GL2, DAW1, COL4A3, CCSER1, CCDC180, NFKB1, EXOC1L, XPA, FAM76B, DENND4C, SHB, MFF, CCDC149, SAXO1, PLIN2, SCYGR4, RPS6, MMRN1, EXOC1, PPAT, MTMR2, CNTLN, LGI2, SCYGR8, CEP135, MANBA, TSTD2, ITGB5, SLC12A8, SESN3, PI4K2B, SLC39A8, UMPS, HAUS6, RRAGA, SPHKAP, MLLT3, SOD3, SLC24A2, SLC19A3, DMRTA1, FOCAD, RHBDD1, PAICS, DHX15, SCYGR6, AASDH, IGFBPL1, HEG1, COL4A4, TM4SF20, MAML2, ENDOD1, SRP72

Column: JBG-142-79-s001.xlsx-Table_S4-Unnamed_8
Genes (17): SLC39A8, CCSER1, RRAGA, BANK1, ENDOD1, MMRN1, CCL20, SHB, ITGB5, SESN3, SOD3, SNCA, DHX15, PLIN2, NFKB1, MUC13, MAML2
